Paper: PMC10251194
Source: Rummagene, which extracts columns of genes from supplementary tables. Genes are given as human symbols even where the study used another organism, and not in the table's order.

Column: Table_2.pdf-0-SLC9A1
Caption: 1,401 detected originating from 27 different proteins that displayed altered phosphorylation levels (Figure 3A’; **Supplementary Table S2**)  Click here for additional data file
Genes (7): SORBS1 SYNPO2L SUGP1 UBXN1 TXLNB TTN SRRM1

Column: Table_3.pdf-0-PSMD4
Caption: we identified 48 proteins (out of 1708 detected) with altered expression levels (Figure 4A; **Supplementary Table S3**)  Click here for additional data file
Genes (14): STK24 STARD10 RAB8A WIPI1 TAX1BP3 RAB18 RPLP2 SAMHD1 RHOC TARS1 SLMAP SND1 TNS1 SLC2A4

Column: Table_4.pdf-0-FXR2
Caption: 2,656 detected corresponding to 67 different proteins that exhibited altered phosphorylation levels (Figure 4A’; **Supplementary Table S4**)  Click here for additional data file
Genes (18): HDAC2 MAPK14 MYL7 LIMD1 HNRNPUL1 HMGN1 HRC HSPA4 GYS1 MAPK1 NUCKS1 MYLK3 HP1BP3 KIF21A GJA1 MYBPC3 MYOZ2 GRB14

Column: Table_4.pdf-1-PALLD
Caption: 2,656 detected corresponding to 67 different proteins that exhibited altered phosphorylation levels (Figure 4A’; **Supplementary Table S4**)  Click here for additional data file
Genes (24): SPEG PCYT1A RABL6 SORBS1 TFIP11 TCAP RGL2 PPP6R1 PLEC SRRM2 PGRMC2 TBC1D9B SRRM1 SYNM SYNPO2 RALGAPA1 SAMHD1 SYNPO2L PPM1K TMPO PPFIBP1 SF1 TH RYR2

Column: Data_Sheet_5.xls-Pathways-Unnamed_8
Caption: significantly altered pathways and cellular functions identified at 6- and 12-months are listed in **Supplementary Data Sheets S5**  Click here for additional data file
Genes (18): FTL SORBS1 BPGM EIF4B CAMK2D DOCK10 GLRX JUP GCSH PAICS NUMA1 STX16 PSMA2 MFGE8 PDIA3 ACP6 HK2 CMAS

Column: Data_Sheet_5.xls-Cellular_Functions-Unnamed_7
Caption: significantly altered pathways and cellular functions identified at 6- and 12-months are listed in **Supplementary Data Sheets S5**  Click here for additional data file
Genes (31): EIF4B GLRX UPF1 MSRB2 NEXN CAMK2D MFGE8 USP14 ACP6 CMAS NUMA1 MRPS28 CORO1B STX16 ANXA6 NDRG1 BPGM ATAD1 JUP PAICS FTL PDIA3 GCSH CD151 DOCK10 NHLRC2 CA3 SFXN1 HK2 NUDT4 BCL2L13

Column: Table_1.pdf-0-PAICS
Caption: 45 proteins (out of 1700 detected) that exhibited significantly altered expression levels (Figure 3A; **Supplementary Table S1**)  Click here for additional data file
Genes (9): UPF1 SFXN1 RANBP3 STX16 PDIA3 RPL34 PSMA2 USP14 SORBS1
